Paper: PMC2687404
Source: Rummagene, which extracts columns of genes from supplementary tables. Genes are given as human symbols even where the study used another organism, and not in the table's order.

Column: v1.xml-Table_1-Gene
Genes (5): BRAF KIT MITF NEDD9 NRAS
